Paper: PMC8639272
Gene lists read by software from the paper's tables and supplementary files (Rummagene). Names were converted to human gene symbols, whatever the organism studied; row order is not kept.

Column: 6645878.f1.doc-1-Targets
Caption: Table S1: basic information on active ingredients in TDXD. Table S2: 221 gene targets of TDXD. Table S3: topological parameter of top 10 compounds in active compounds-disease targets network. Table S4: topological parameter of top 10 targets in PPI network. Table S5: parameter information of 8 pathways related to HF in the top 20 KEGG pathways  Click here for additional data file
Genes (44): CASP7, ADRA2B, CASP3, CDKN1A, CCND1, CCL2, ADRA1B, CDK2, CAV1, ABCG2, ADH1B, AHSA1, ADH1C, ADRA1D, ALOX5, CCNA2, AKT1, CDC37, ACACA, CASP9, AR, AHR, ADRA2C, AKR1B1, ADRB2, CACNA1S, BIRC5, ADRA1A, CAT, ACHE, CCNB1, ADRA2A, ADRB1, CD40LG, BCL2L1, CASP8, ALB, BCL2, BAX, CA2, CAMKK2, ACP3, CHEK1, AKR1C3

Column: 6645878.f1.doc-1-Targets_1
Genes (45): DRD2, E2F2, DRD5, CXCL8, ERBB3, ERBB2, DPEP1, DPP4, CHRM3, F10, EGF, CTSD, ELK1, COL1A1, EIF6, CHRNA7, ESR2, CHRM1, CYP1B1, CYP1A1, E2F1, CTRB1, CXCL10, CXCL11, DRD1, CLDN4, CRP, CYP1A2, CTNNB1, ESR1, CHRM5, CXCL2, CHEK2, CYP2B6, COL3A1, CHRNA2, DCAF5, DRD4, DIO1, DUOX2, CHRM2, CYP3A4, CHRM4, EGFR, CHUK

Column: 6645878.f1.doc-1-Targets_2
Genes (43): GSTM2, HK2, HTR2A, INSR, GABRA2, IGF2, HSPB1, IL10, HSPA5, HSP90AB1, KCNH2, IL6, FOS, HAS2, LTA4H, KLF7, IL1A, GJA1, GABRA6, GABRA1, IRF1, JUN, ICAM1, FASN, GSTM1, F7, HTR3A, HIF1A, IKBKB, GSTP1, HMOX1, IGFBP3, GABRA3, GABRA5, F2, F3, IL1B, KDR, HSF1, GRIA2, GSK3B, IFNG, IL2

Column: 6645878.f1.doc-1-Targets_3
Genes (45): NR1I3, POR, MGAM, PDE10A, PON1, MAOB, MMP1, PIK3CG, MAP2, NCOA2, OPRD1, PARP1, PIM1, PLAU, NKX3-1, PGR, MMP3, NOS3, NFE2L2, MYC, NR3C2, ODC1, PPARG, OPRM1, NR1I2, MPO, MAPK1, PPARD, PCOLCE, NPEPPS, PPARA, OLR1, PLAT, MAOA, NQO1, NOS2, MAPK8, MAPK14, NFKBIA, NCOA1, PDE3A, NCF1, MMP10, MMP9, MMP2

Column: 6645878.f1.doc-1-Targets_4
Genes (40): SELE, RB1, XDH, PPP3CA, VCAM1, SLC6A3, SERPINE1, PYGM, SLPI, TNF, PRKCA, PTEN, SLC6A4, PSMD3, SPP1, VEGFA, PTGS1, PTGS2, RELA, RASSF1, SULT1E1, SLC2A4, PRKCB, RXRA, RAF1, STAT1, SOD1, PTGER3, RUNX1T1, PRSS1, THBD, SLC6A2, RUNX2, TP53, PTPN1, SCN5A, TOP1, RASA1, TGFB1, TOP2A

Column: 6645878.f1.doc-3-Targets
Genes (10): TP53, AKT1, VEGFA, IL6, MAPK1, FOS, EGFR, CXCL8, MMP9, TNF
